Paper: PMC5031866
Gene lists read by software from the paper's tables and supplementary files (Rummagene). Names were converted to human gene symbols, whatever the organism studied; row order is not kept.

Column: mmc1.docx-0-Gene
Caption: Supplemental Table 1.List of the Top 5 out of the 42 Differentially Induced Genes in 2 μg/ml (24 Hours) Cisplatin–Treated Parental (Calu6 and H23) Compared to Their cisR1 (Calu6cisR1, H23cisR1) Sublines. Ranked Based on q Value Significant Changes as Determined by Cufflinks Analyses
Genes (5): FOSB, CALHM5, ZSCAN31, CFB, ATF3
